Paper: PMC11711438
Gene lists read by software from the paper's tables and supplementary files (Rummagene). Names were converted to human gene symbols, whatever the organism studied; row order is not kept.

Column: 13619_2024_219_MOESM2_ESM.xlsx-Fig_2E_and_4C-Fig_2E; 13619_2024_219_MOESM2_ESM.xlsx-Fig_2E_and_4C-Fig_4C
Genes (100): ABLIM1 ACADSB ADD2 ALDH2 ARHGAP26 ASPH ATP13A4 BDH2 BIRC5 CDC42EP3 CDCA5 CDCA7L CDON CENPF CHN1 CKAP2L CLDN10 CNR1 COL11A1 CREB5 CTNNA2 CTSO CXCL12 CYBRD1 DPYSL5 DTNA EFNB2 EYA1 FAM171A1 FANCI FGD6 FHOD3 FXYD6 GAS2L3 GLUD1 GNG4 GPM6A HADHB HEG1 HJURP HLF KAT2B KCNJ10 LDLR LGI1 LGR4 LMNB1 LMO3 LRIG3 LRRTM2 MAOA MAP1B MEX3A MTMR10 MTUS1 MYH10 NEBL NEDD4L NNAT NPL NRCAM NTRK2 NUP93 PADI2 PCDH11X PCDH9 PEG10 PITPNC1 PLCE1 PLSCR4 PRC1 RAB31 RNF182 ROBO2 SERPINE2 SETBP1 SH3BGR SKA3 SLC1A3 SLC39A11 SLC9A9 SORL1 SOX4 SPOCK1 SRGAP2 STOX2 SYNE2 SYT9 TANC2 TMT1A TNC TNS3 TPD52L1 TPX2 TRIM24 TSPAN7 TUBA1C UCHL1 WEE1 ZMIZ1
